Paper: PMC5876599
Source: Rummagene, which extracts columns of genes from supplementary tables. Genes are given as human symbols even where the study used another organism, and not in the table's order.

Column: sensors-18-00732.nxml--Number
Caption: to test their impedance and output characteristics, which were labeled as G1–G8 (Figure 9). **Table 3**  The consistence of impedance and voltage output of sensorsG1G2G3G4G5G6G7G8
Genes (6): BAG6 C6orf47 CLIC1 GPANK1 MSH5 PRB3
